Paper: PMC12550464
Source: Rummagene, which extracts columns of genes from supplementary tables. Genes are given as human symbols even where the study used another organism, and not in the table's order.

Column: MEN-25-e70052.nxml-TABLE_1-Gene_name; MEN-25-e70052-s002.pdf-4-Unnamed_0
Genes (12): TEX14 CHAT JPH3 CYSTM1 PRR14L CPA3 VCAM1 CCDC92 WNK3 CDH19 HPGD ELK3

Column: MEN-25-e70052-s002.pdf-2-Gene
Genes (7): CDH23 KCNQ4 PCDH15 PJVK TMC1 SLC26A5 OTOF

Column: MEN-25-e70052-s002.pdf-15-Unnamed_0
Genes (11): LAMA1 SERPINC1 SPARC LTBP1 ITIH1 S100A8 COL16A1 MMP2 ACAN LTBP2 TINAG

Column: MEN-25-e70052-s002.pdf-15-Gene
Genes (12): LTBP2 LTBP1 MMP2 COL16A1 SPARC S100A8 SERPINC1 ERBIN LAMA1 TINAG ITIH1 ACAN

Column: MEN-25-e70052-s001.xlsx-Table_S1-Unnamed_3
Genes (838): C11orf65 CCND1 HIVEP1 CADM2 ICAM2 HK3 CTH TDRD9 CARMIL2 PGP CASQ1 KBTBD12 JMJD8 SHROOM4 RGL3 ADAD2 DNAH11 ERCC6L SNX19 CMTM1 PCDHGC5 TRMO SCAF8 HNRNPUL1 TBC1D9B AMOTL1 PFKL XRCC6 NRG3 IPO4 PIEZO2 MCM3 BCAR1 GDF10 PTCH2 GARIN1B DCLRE1A DNHD1 NAXD HSD17B4 ALDH3A2 TMEM233 OTUD6B SPAG17 GPX3 ARFGAP2 DZIP3 LONP1 DUSP11 LBP SLC22A4 MYO9B ODAD3 PKD1 EIF2D MNS1 AFAP1L2 ARG2 RIN3 WASHC1 LGALS3BP EPYC MRC1 SERPINA5 CHAT CROT LRRIQ1 DNASE1 CABCOCO1 ZNF575 MEF2D CNNM4 GOLM1 AP3D1 ADGRF5 ZGPAT TRPV3 RALGAPA2 ITGB1BP2 USP1 ANK3 CYSTM1 ZBTB4 ADAMTS18 TP53I13 RGS11 SZT2 ZFHX3 POLR1H LETM1 CENPC FBXO15 BRAT1 ERBIN DOT1L PLTP ADAMTS20 HES3 FADS3 TMEM260 IGSF9 RBM41 C3orf70 KAT2B NLE1 COL1A1 TWF2 PDE6C SCAPER SPAG4 CRHR2 TRIP11 SIK2 TBC1D14 MYBPC3 KALRN CTRL MAP7D1 CHRNB2 ST14 HLA-DMA C1QA OGDHL TGFBI GUCY1A2 TMEM270 FASTKD5 FUT2 IL17RE JAK3 GALR1 CDH19 C18orf32 SNX29 VARS2 KIAA1549L KIT VASN MAST2 XPO4 ICA1 TGM3 ADAM11 TDRD5 GALNT18 MYOM1 SCNN1G UBE3C ULK4 MDFIC2 SMC1B G6PC1 CAPN3 FUS CCN4 THRAP3 DDX11 FADS6 SH3PXD2B TBC1D13 INTS1 ARMC3 ATF6B CLPP KCNK10 HECW2 PRR14L CFAP221 ADAMTS9 VCAM1 IDO2 KIAA0825 ADAD1 CROCC VPS13B ZNF467 COL9A2 FKBP4 PROK1 NELFB DLEC1 MID1IP1 LAMP1 SERPINA7 LRRC19 UBXN11 SVIL PDGFC EPB42 PTPN3 CAPN11 OTOF WDR91 FOXN2 ATP2C2 ACACB SPON2 EMILIN3 SENP1 PPP1R16A ANKRD35 SCNN1A ABI3 MAP4K1 GABRR1 NTRK2 LTN1 CDH15 ARHGEF19 JPH3 FAT4 SNCAIP BUB1 RIC1 GOLIM4 HEATR1 TSHZ1 TSKS SLC37A1 ACP2 DENND2C ASTN1 MON1A KCNT2 GBGT1 PKHD1 GPATCH1 HNRNPR ARHGAP4 TXNDC9 SYCP2L LIPI SOX30 CNNM1 NDUFB4 CPA3 TEX14 HSF2BP ZZEF1 ST18 CEP170 ASCC3 DRAXIN BCAP31 AOC2 GRIN2B COL10A1 ZFYVE9 TMEM51 PLIN5 OIP5 SCN8A TSSK4 ITM2B SGIP1 CCIN SLC39A8 MED16 RP1 PDK3 MFNG MINPP1 EIF2AK1 SLC17A8 ITFG2 ZNF385A TYRO3 FASTKD3 DNASE1L2 CDHR1 NFATC1 CACNG1 RASEF FBXO25 ULK2 COL7A1 RERE TMEM69 MAFK ANKRD44 C15orf62 SMC5 USP49 TCF25 DISP2 TRAK2 PRELID3B FAT3 NOC4L RNF123 GALNT12 DAZAP1 AMPD1 SIPA1 YARS1 VWA3B FER1L6 GALC IL1B MLH3 ABCC6 TRIM21 ADGRF1 DCHS2 CA12 FNBP4 RFX1 TEX2 TMPRSS9 IQCB1 STARD13 ALKBH6 ZNF32 ABRAXAS1 STK11 GALNT15 BLTP1 AHCTF1 PLPP5 RNF4 METTL27 GABPB2 CD74 FHOD1 CRYL1 PTPN21 FAM110B PCNX4 TRPM8 ADAMTS16 SLC18B1 CREB3L3 LRRC8E KCNAB3 GRB10 SLC5A6 CARS2 NPFFR2 ATPSCKMT HCFC1 XPNPEP2 CLCN1 TOP2B LRPPRC IL13RA2 CELSR3 OTOG LMO7 CPB2 MEIOC PEAR1 ARMC9 KY BOP1 FAT1 TNK1 CACNB1 BLTP3B CUL7 THBS2 DIABLO APOH GRWD1 UBXN6 TTL CNP KRT17 VMP1 KCNS1 UTP15 CHCHD7 PHF2 BCAR3 ADCK1 SLC37A2 WDR4 CHD9 GDPD2 STX11 OCLN NOD1 SLC39A12 DOCK6 PRDM15 SLC30A3 LRP5 PRRT3 SCNN1B ACP4 NIBAN3 ITGAL POLRMT TTC36 MGA C16orf46 NFKBIB GAS2L2 MAST1 F7 CTBP1 SLC2A5 MARK3 OTUD6A DDX60 FN3KRP TDP1 SLC27A1 PM20D1 RAI1 SCN11A FER1L5 MROH9 LAMA5 MRPL19 NBR1 FAP ITGA6 OTUD5 SCARB2 DNAH3 NUMBL FOXJ1 UBALD1 CLIP4 GORASP2 LGALS4 LLGL2 HOOK2 SLC12A7 MINDY3 ADGRA3 RO60 HSPG2 GJB6 PITRM1 CEP70 POC1A DHX58 SUSD5 NCAN POLA1 AFTPH PBXIP1 STK32C PPP2R5D MAP3K4 GAS6 WDR19 IFT25 POLD1 GAS2L1 LIPA SULF1 CMTR2 FRS2 NSUN7 RGCC GUCY2C VWA8 COG7 SMG6 PIEZO1 MFAP4 WWC2 MRPS27 POLE AMOTL2 VEPH1 TMPRSS11D C2CD3 STXBP3 ABCB10 ALOX15 PRAG1 KIAA0232 FAM161B SPTB ERBB2 NCAM1 ITGB6 HMCES PLD1 SLC6A12 CCDC88C SLC26A5 CEP152 CCDC92 USP34 PHACTR2 NOS2 NOTCH2 MYH9 NEK4 NADK ZNF280B VGF ZNF646 HDAC7 SHOC1 TRPM6 ANKRD42 KANSL1 GASK1B NGEF CHCHD10 CFAP57 EIF4G1 LRRCC1 TOX YDJC DNAH6 RANBP3 RAI2 SFI1 REC8 MOK PROM2 PLEKHM2 UTP18 CUL9 GOT1 PRRC2C ZMPSTE24 SLC25A29 GPR179 XPNPEP1 CPLX1 ABTB1 MCM3AP TXNDC16 SOX8 UBQLN3 DUSP8 FRMPD3 TFDP2 SPTLC3 NETO1 RASGRP4 FLNA MTSS2 TRPV4 FBXO24 INPP5B NECTIN1 CLEC1B ADORA2B CA6 ZNF408 CIC MAD1L1 XXYLT1 TNNI2 GPR17 AMPD3 AXL GPC1 CCDC22 MYC ATP6V0A2 XPO6 RTN1 GATA1 DCBLD2 CBFA2T3 ASAP3 ABCB7 ADAM23 NRL ABCD4 GPR160 ELP5 TAF8 TRAF1 CEP57L1 JPT2 LPIN3 IGSF10 GPRIN3 NAPRT CFAP54 ZC3H15 ENDOU JMY FBXO41 LRG1 ZSCAN25 PINK1 IKBKG PKN1 TSHZ2 ELK3 EML5 AFAP1 CCR7 LARS1 TNFSF13B TMEM37 LXN ABCG8 PRKDC SGO1 MTG2 COL6A3 SLC36A3 REV1 HSPH1 OTUD3 FHIP1A DSG2 FANCD2 GM2A PCLO PDCL TTYH2 MRPL10 ZCCHC14 MTM1 COL5A1 B3GNT9 HIP1 SBNO2 KMT2E KLHL30 IL24 TOP3B UMPS EIF3H LYPD1 PJVK ARID2 ATP2B3 KIAA1549 MDM4 GAMT GASK1A DNAH9 COL9A3 CALB1 ZNF699 SDCCAG8 CDC14B VWF MON1B ATRX ABCA4 CNOT3 LSG1 PTGFRN SLC38A8 BRCA2 ABCC3 FAM117A BMP2K LAMC1 YLPM1 WNK3 NUP214 RNF6 STXBP5L IL1RAPL2 TEP1 CAMSAP3 ZFYVE16 CDK13 RHCG LTB4R EOMES GPATCH8 HERPUD1 CDH23 MAP7 HAUS3 IRGC VOPP1 PLXNA3 MINDY4 RAB11FIP3 RSPH14 ARHGEF37 ITGA8 AP1G2 CCDC17 COG3 DYNC1H1 PLXNA1 IFITM10 DAAM2 TDRD6 LMF1 CHD7 SERPINB10 AK7 GLB1 MYH7B UBA7 NRN1 GUCY1B1 PPP2R2D AVPR1B PARK7 TGM2 UBXN8 SLC39A3 P2RX4 OR51E1 PLCE1 P2RX6 MCM5 TYK2 ANKRD11 IFIH1 ZG16 TDRD1 RIPK4 F8 VIT TACR2 SH2D3C CEP78 PHLPP1 CPXM1 DNASE1L3 UQCC3 XPC ARVCF POLN WIPI2 LAMB3 HSF1 HERC2 ENAM OCRL SLC20A2 NAALADL2 B4GALNT3 ACER1 DIPK1B LRP2BP ALKBH8 TXNDC11 FASTK TRIB3 SKAP2 AGMO PRSS38 AKNA IRAK2 NET1 PSORS1C2 CWF19L1 ZNF541 OVCH2 NFX1 PIK3CG PPFIBP1 CYBA SEZ6L ZBTB7A SGCE BLTP2 CKAP4 SOCS7 OLFML1 NUP210 TRPM3 TCIRG1 PLCD1 SHLD2 ANTXR1 HDX BRD10 OPLAH TTC28 TRIM37 SEZ6 HDGFL2 LCP1 MSH3 HSD17B12 LPGAT1 TXNRD2 CMTM6 EPRS1 ZFHX2 RNF212B DNAJC6 HPGD CXCL8 CDKL1 IFI35 PIGN UPK1B LNX1 FBF1 RP2 XRN2 OR52E5 GLA PRDM1 SLC4A1 BCORL1 DENND4A ANKIB1 SFT2D2 ATP8B1 KIF21A ANKRD6 KIAA1328 CD109 NUDT22 MMP9 TNS2 LIFR CHERP FYB1 TSPAN15 COL4A3 PTPRB ZDHHC8 KITLG SNORC TMX1 H1-6 PLIN3 MROH1 PTPRZ1 DZIP1 LINGO4 ANGEL1 POMGNT2 MMP20 ILDR1 SLC2A8 NOBOX KLHL7 CPD ZFYVE27 NUP153
